Paper: PMC8208869
Gene lists read by software from the paper's tables and supplementary files (Rummagene). Names were converted to human gene symbols, whatever the organism studied; row order is not kept.

Column: JO2021-9977695.nxml--Coexpression_network_E
Caption: mechanisms for the lncRNAs associated with tumorigenesis in colonic ACS, lncRNAs from elevated clusters [**2**]  The top 10 mRNAs with the highest degree in coexpression networksCAMK2BSTRADBLTKPDZK1FGF18SEMA3ESCINSSTIGF1BMP3
Genes (10): ALYREF, BRCA2, CCNE1, GFUS, INHBA, MAD2L1, NOTCH4, POLR3K, RFC3, ZYX

Column: JO2021-9977695.nxml--A-coexpression_network_E
Genes (10): AGTR1, ALPI, AQP8, CAMK2B, CNTN1, EEF2K, GRIA3, IGF1, SCN7A, STRADB

Column: JO2021-9977695.nxml--Unnamed_4
Genes (10): CCNE1, CLSPN, E2F7, ERCC6L, INHBA, MAD2L1, NME1, NOTCH4, RFC3, RNASEH2A

Column: JO2021-9977695.nxml--Unnamed_6
Genes (10): BMP3, CAMK2B, FGF18, IGF1, LTK, PDZK1, SCIN, SEMA3E, SST, STRADB
